Paper: PMC11150407 (part 11 of 37)
Gene lists read by software from the paper's tables and supplementary files (Rummagene). Names were converted to human gene symbols, whatever the organism studied; row order is not kept.

Column: 41467_2024_48953_MOESM6_ESM.xlsx-Table_S3-3-Unnamed_158
Genes (19): ADGRV1, AHR, APOC3, DDX3Y, EDNRA, GHRL, IGFBP3, IL2, IL4, KL, KRAS, MAPK3, NPPA, NR3C2, PHF3, PRND, PTGS2, RHEB, TNF

Column: 41467_2024_48953_MOESM6_ESM.xlsx-Table_S3-3-Unnamed_159
Genes (18): BCL2L1, CAMTA1, CATSPER3, CD44, EGFR, GPX1, GRP, HBEGF, IL4, INS, KCND2, NFKBIA, NPPB, POU3F2, PPARG, SCN5A, THBD, TNF

Column: 41467_2024_48953_MOESM6_ESM.xlsx-Table_S3-3-Unnamed_160
Genes (19): CASR, CDH13, COMT, CTNNB1, CYTL1, DLX5, EDNRB, EGFR, IRF1, KCNJ10, LEPR, MAPK8, NFKB1, NUCB2, PTGS2, SRC, TNNI3, TPT1, VCAN

Column: 41467_2024_48953_MOESM6_ESM.xlsx-Table_S3-3-Unnamed_161
Genes (19): ABCC3, CALCA, CDKN1B, CRMP1, CXCL16, CXCR2, CXCR4, CYP2J2, EDNRA, HDAC6, IFNB1, IL6, MYH2, PIAS3, RGN, SLC9A1, SYT1, TRIM67, TSSK1B

Column: 41467_2024_48953_MOESM6_ESM.xlsx-Table_S3-3-Unnamed_162
Genes (19): BCL6, BMP2, CDKN1C, CHD5, GRN, HEY2, HOXA10, HSP90AA1, KCNJ5, KMT2A, MAPK9, NDRG1, NPY, PLIN3, PRNP, PTN, RAC1, SDCBP, USH2A

Column: 41467_2024_48953_MOESM6_ESM.xlsx-Table_S3-3-Unnamed_163
Genes (18): ALB, AURKB, CCL2, CDKN1A, DYRK1A, GPX1, HSPA5, IL6, LPL, MAPK8, MYO3A, NAMPT, NR2C1, PAK1, PGF, PLIN2, PTEN, PTGER2

Column: 41467_2024_48953_MOESM6_ESM.xlsx-Table_S3-3-Unnamed_164
Genes (18): APOA1, BCL6, BDNF, CACNB4, CDH3, CX3CR1, CXCR1, EFNA1, FRZB, GHRL, HMGCR, MAPK1, MYH9, NAMPT, SLC2A1, TNFRSF13B, VDR, XDH

Column: 41467_2024_48953_MOESM6_ESM.xlsx-Table_S3-3-Unnamed_165
Genes (18): ABCC6, BCL2L12, CAPN7, CNR1, CREB1, CTNNB1, CXCR3, CYP2E1, DCTN1, GLI1, IFNG, IRF3, MMP1, NOS2, SEPTIN12, SLC26A5, SLC2A4, XDH

Column: 41467_2024_48953_MOESM6_ESM.xlsx-Table_S3-3-Unnamed_166
Genes (16): ANGPT1, CCL4, CCND1, DLG4, DMD, IFNG, MAPK3, NAV3, PECAM1, PLAT, PNPLA2, PTGS2, PTN, SELP, SLC26A4, VPS54

Column: 41467_2024_48953_MOESM6_ESM.xlsx-Table_S3-3-Unnamed_167
Genes (18): AVPR2, CCL3, CORIN, CXCL8, DNASE2, FGF1, GDNF, GLI2, GNAQ, GPSM2, HSD17B1, ING4, LMAN1, MMP9, NOS1, PLCZ1, PPARD, S1PR1

Column: 41467_2024_48953_MOESM6_ESM.xlsx-Table_S3-3-Unnamed_168
Genes (17): BCL2L1, BCL2L2, BDNF, BMP7, CCL2, CST3, FABP1, FGF2, GSK3B, INS, LTB4R, MYH6, NOS1, NOS3, NTF3, PTPRZ1, SPP1

Column: 41467_2024_48953_MOESM6_ESM.xlsx-Table_S3-3-Unnamed_169
Genes (17): CCL2, CDH1, CXCL9, CXCR4, DLX5, GLI1, HPSE, IGFBP2, IL4, MAPK1, MYH7, PLA2G2A, PNPLA3, PVALB, SAT1, SPAG6, SRR

Column: 41467_2024_48953_MOESM6_ESM.xlsx-Table_S3-3-Unnamed_170
Genes (16): AGER, BMP4, CEP131, CHD7, CRP, FGFR1, GRIA2, GRM5, HRAS, HSD17B2, IDH1, MMP3, NOS2, NPY, PTPN22, PZP

Column: 41467_2024_48953_MOESM6_ESM.xlsx-Table_S3-3-Unnamed_171
Genes (15): BIRC5, CADPS, CIRBP, CXCL1, FOXA1, FYN, GPNMB, GRIA3, JAK3, MRC2, NCAM1, NPPC, SLIT2, SP1, TRPC6

Column: 41467_2024_48953_MOESM6_ESM.xlsx-Table_S3-3-Unnamed_172
Genes (16): ALOX12, BIRC7, BMP2, CLDN7, CYP4A11, EPHB3, F2R, GRIA1, LRIG2, MAPK7, METTL13, MYDGF, SPP1, TNFRSF13C, TRG, UBQLN2

Column: 41467_2024_48953_MOESM6_ESM.xlsx-Table_S3-3-Unnamed_173
Genes (16): ANXA7, C1QTNF9, CAV1, CLDN4, CXCL2, CXCL5, CYP4A22, EPHB2, FMR1, IGFBP5, IL6, JAK1, MDM2, NEFL, PAK4, SHARPIN

Column: 41467_2024_48953_MOESM6_ESM.xlsx-Table_S3-3-Unnamed_174
Genes (16): BCL6, CACNA1A, CASP9, GSTP1, HMGB1, HTR1A, IDH2, IKBKE, MBL2, NOTCH1, NPPA, P2RX1, PLTP, POSTN, RAC1, UBQLN1

Column: 41467_2024_48953_MOESM6_ESM.xlsx-Table_S3-3-Unnamed_175
Genes (16): EPHB4, F2R, HGF, HRH1, IFNG, JAK2, MAPK1, MARVELD2, MMP9, NEFM, NPPB, PLAU, PTEN, PTGIS, SLC2A1, TRIM36

Column: 41467_2024_48953_MOESM6_ESM.xlsx-Table_S3-3-Unnamed_176
Genes (13): BAK1, BCL2, CASP3, FASLG, GH1, HGF, INS, MB, NOS1, NOS3, PLAT, TNP2, UBD

Column: 41467_2024_48953_MOESM6_ESM.xlsx-Table_S3-3-Unnamed_177
Genes (13): CA4, CCL2, CDK1, CYP2J2, DDX53, FGF2, HRAS, IGFBP3, IL2, NECTIN2, PLEKHG4, PTGS2, VWF

Column: 41467_2024_48953_MOESM6_ESM.xlsx-Table_S3-3-Unnamed_178
Genes (14): BMP4, CEACAM16, CYP19A1, ESR1, ETS1, GAST, GFAP, GPER1, HSP90AA1, IKBKB, KDM3A, NES, NOS2, PLAUR

Column: 41467_2024_48953_MOESM6_ESM.xlsx-Table_S3-3-Unnamed_179
Genes (13): ABCC8, CACNA1H, CD248, DCN, ESR2, EYA4, HDAC1, IGF1R, IL6, MAPK8, NEFH, NFKB1, TNFRSF18

Column: 41467_2024_48953_MOESM6_ESM.xlsx-Table_S3-3-Unnamed_180
Genes (13): ALB, ATP2B2, BDKRB2, BGLAP, CAV3, CNN3, EFNA1, ESR2, HHAT, LTA, SPG11, SYCP3, TOP1

Column: 41467_2024_48953_MOESM6_ESM.xlsx-Table_S3-3-Unnamed_181
Genes (13): ABCC1, ADORA2A, CIITA, CNR1, HNRNPA1, ISG20, ITGB2, KCNV2, MAG, MCOLN3, MMP2, SYCP2, TNFRSF9

Column: 41467_2024_48953_MOESM6_ESM.xlsx-Table_S3-3-Unnamed_182
Genes (12): ALK, BCL2, CCL2, CPA6, FGFR1, GPX4, MCL1, NAT2, SOD1, SPO11, THRB, VDR

Column: 41467_2024_48953_MOESM6_ESM.xlsx-Table_S3-3-Unnamed_183
Genes (12): BIRC5, CDC42, CX3CR1, CXADR, GSK3B, HSP90AA1, MYOCD, PDE3A, PRRT2, SELL, SYCP1, TSPO

Column: 41467_2024_48953_MOESM6_ESM.xlsx-Table_S3-3-Unnamed_184
Genes (12): ABCB1, ANGPT1, CR1, HPSE, KCNJ10, MMP1, MYO1F, NOS2, SLC26A4, ST6GALNAC5, THBS1, YBX2

Column: 41467_2024_48953_MOESM6_ESM.xlsx-Table_S3-3-Unnamed_185
Genes (11): CAT, CAV1, CR2, FGFR1, IKBKG, MMP2, PIN1, PLG, RPGR, TSFM, UCN

Column: 41467_2024_48953_MOESM6_ESM.xlsx-Table_S3-3-Unnamed_186
Genes (12): APAF1, BIRC5, CLCN2, CXCL8, GZMA, ILK, IRAK4, ITGAM, MDM2, MYO1A, SCARB1, VDR

Column: 41467_2024_48953_MOESM6_ESM.xlsx-Table_S3-3-Unnamed_187
Genes (11): BPI, CSTF2T, HMGB1, INS, KCNJ11, LCN2, MMP3, MMP9, NOTCH3, SHC1, SUCLA2

Column: 41467_2024_48953_MOESM6_ESM.xlsx-Table_S3-3-Unnamed_188
Genes (11): EDNRA, GH1, ITGB2, MAPK3, MMP9, NOTCH1, NPR1, NPY5R, NRF1, P2RX2, PGR

Column: 41467_2024_48953_MOESM6_ESM.xlsx-Table_S3-3-Unnamed_189
Genes (10): CRP, DNMT1, IL2, KCNIP1, KNG1, MAPK1, MAPK9, MYO15A, NOTCH2, NPR3

Column: 41467_2024_48953_MOESM6_ESM.xlsx-Table_S3-3-Unnamed_190
Genes (11): BDNF, BIRC3, CASP8, DDIT3, GRIA1, KISS1, LRRK2, MAPK8, POLL, SP1, SRC

Column: 41467_2024_48953_MOESM6_ESM.xlsx-Table_S3-3-Unnamed_191
Genes (11): ALOX15, CCL8, DOCK4, FGFR2, IL6, NRG1, PDE5A, POLG, THBS1, TRPC1, VCAN

Column: 41467_2024_48953_MOESM6_ESM.xlsx-Table_S3-3-Unnamed_192
Genes (11): B4GALNT3, BDP1, BMP4, CDK5, CNR2, HMGCR, HTR2C, INSL3, MSI1, OPRM1, SLC2A3

Column: 41467_2024_48953_MOESM6_ESM.xlsx-Table_S3-3-Unnamed_193
Genes (11): ALB, CCL7, CLCNKB, FOXI1, GSTT1, IL6, NR3C2, PIWIL1, PSEN1, SLC4A10, TAC1

Column: 41467_2024_48953_MOESM6_ESM.xlsx-Table_S3-3-Unnamed_194
Genes (10): APOA1, CCL5, CDK6, CIITA, FGF1, HTR2A, INS, PLAU, SSTR2, USH1G

Column: 41467_2024_48953_MOESM6_ESM.xlsx-Table_S3-3-Unnamed_195
Genes (8): ADORA2A, ATP5PF, CCL4, FASLG, HTR1A, NR3C1, NTRK2, THBS2

Column: 41467_2024_48953_MOESM6_ESM.xlsx-Table_S3-3-Unnamed_196
Genes (9): BCL2, CCL3, CDK4, FGF2, HTR2B, MMP9, NTRK3, RO60, SYNE4

Column: 41467_2024_48953_MOESM6_ESM.xlsx-Table_S3-3-Unnamed_197
Genes (9): AGER, CDK2, DCC, EDNRA, ETS1, NOS1, OXT, PECAM1, SPTB

Column: 41467_2024_48953_MOESM6_ESM.xlsx-Table_S3-3-Unnamed_198
Genes (10): BCKDK, BCL2, CCL2, CCL7, CYCS, CYP2C19, CYP3A5, FOXM1, NTRK1, USH1C

Column: 41467_2024_48953_MOESM6_ESM.xlsx-Table_S3-3-Unnamed_199
Genes (10): ATRX, CCL1, CCL5, COCH, CXCL8, CYP19A1, HSPB1, IGF1R, IL6, KDM5B

Column: 41467_2024_48953_MOESM6_ESM.xlsx-Table_S3-3-Unnamed_200
Genes (10): ADRA1A, CDK5, CXCL8, EFEMP1, GSK3B, MAPK3, NOS2, S100B, TPRN, VTN

Column: 41467_2024_48953_MOESM6_ESM.xlsx-Table_S3-3-Unnamed_201
Genes (9): ALB, BNIP2, CCNB1, GLIPR1, HSPB6, ILK, ITPR1, MAPK8, NGF

Column: 41467_2024_48953_MOESM6_ESM.xlsx-Table_S3-3-Unnamed_202
Genes (9): ADORA2A, BAG1, FGF9, HSPB2, KNG1, MTOR, OPA1, PMEL, TNNI3

Column: 41467_2024_48953_MOESM6_ESM.xlsx-Table_S3-3-Unnamed_203
Genes (9): ALPL, CCL3, HMGB1, HSPB8, IGFBP7, KLRC1, OPA3, SLCO1B1, TIAM1

Column: 41467_2024_48953_MOESM6_ESM.xlsx-Table_S3-3-Unnamed_204
Genes (9): CASP8, CDC42, EFHC1, EPS8L2, GRK2, HTR2A, IL6R, NOS1, ROS1

Column: 41467_2024_48953_MOESM6_ESM.xlsx-Table_S3-3-Unnamed_205
Genes (9): BCL2, BSND, CCL2, GRK4, IL6R, MLANA, MMP7, OXT, POMC

Column: 41467_2024_48953_MOESM6_ESM.xlsx-Table_S3-3-Unnamed_206
Genes (9): CCL3, ERBB2, GRK6, HSPB1, IL13RA2, MAPK1, REST, SERPINI1, VDR

Column: 41467_2024_48953_MOESM6_ESM.xlsx-Table_S3-3-Unnamed_207
Genes (8): ADAMTS18, ANGPT2, GPER1, KCNK2, MAPK1, NOS2, STK4, VDR

Column: 41467_2024_48953_MOESM6_ESM.xlsx-Table_S3-3-Unnamed_208
Genes (8): ABCC3, DPP4, EPHB6, ERBB3, MMP1, NOS2, PDE4B, SNAP25

Column: 41467_2024_48953_MOESM6_ESM.xlsx-Table_S3-3-Unnamed_209
Genes (8): BDKRB2, CCDC50, CIITA, CXCL5, HSP90AA1, KDM5C, MMP2, SRC

Column: 41467_2024_48953_MOESM6_ESM.xlsx-Table_S3-3-Unnamed_210
Genes (7): ANGPT2, CNTNAP2, DRD1, HDAC1, KNG1, MCL1, MMP3

Column: 41467_2024_48953_MOESM6_ESM.xlsx-Table_S3-3-Unnamed_211
Genes (7): ABCB1, DNMT3A, DRD2, ITGA5, MDK, NPY2R, TBX2

Column: 41467_2024_48953_MOESM6_ESM.xlsx-Table_S3-3-Unnamed_212
Genes (7): CX3CR1, DRD3, DST, KCNK9, MMP1, OPRM1, WNT11

Column: 41467_2024_48953_MOESM6_ESM.xlsx-Table_S3-3-Unnamed_213
Genes (7): DRD5, HSPA5, MMP9, PDPK1, PTEN, RASGRF1, TBXA2R

Column: 41467_2024_48953_MOESM6_ESM.xlsx-Table_S3-3-Unnamed_214
Genes (7): LRRK2, MB, PEG3, PLAUR, PRKG1, THBS1, TNFRSF1A

Column: 41467_2024_48953_MOESM6_ESM.xlsx-Table_S3-3-Unnamed_215
Genes (7): GH1, HDAC8, HRH3, HTR2C, MMP2, MTOR, PTGIS

Column: 41467_2024_48953_MOESM6_ESM.xlsx-Table_S3-3-Unnamed_216
Genes (7): CASP3, CCL2, EIF2AK2, HTR2A, IL2, NOS3, TBX3

Column: 41467_2024_48953_MOESM6_ESM.xlsx-Table_S3-3-Unnamed_217
Genes (6): ADRA1B, BDKRB2, IL4, NRG1, SOD2, VWF

Column: 41467_2024_48953_MOESM6_ESM.xlsx-Table_S3-3-Unnamed_218
Genes (6): ATP2B4, CR1, DCT, HSPB1, OLIG1, TNFRSF21

Column: 41467_2024_48953_MOESM6_ESM.xlsx-Table_S3-3-Unnamed_219
Genes (6): DBP, IL6, OLIG2, PTGIS, SOD3, TXNIP

Column: 41467_2024_48953_MOESM6_ESM.xlsx-Table_S3-3-Unnamed_220
Genes (6): ATP2B1, CALB1, HMGA1, MEIS1, NOS3, TYRO3

Column: 41467_2024_48953_MOESM6_ESM.xlsx-Table_S3-3-Unnamed_221
Genes (6): CALB2, MET, MMP9, NGF, PIK3CA, VWF

Column: 41467_2024_48953_MOESM6_ESM.xlsx-Table_S3-3-Unnamed_222
Genes (6): BCL2, BMP7, IRAK2, KRAS, MTOR, PDPK1

Column: 41467_2024_48953_MOESM6_ESM.xlsx-Table_S3-3-Unnamed_223
Genes (6): BECN1, HRH3, HTR3A, IL2, SOD3, UCN

Column: 41467_2024_48953_MOESM6_ESM.xlsx-Table_S3-3-Unnamed_224
Genes (6): BDKRB1, CXCL8, IL4, ITGB1, MTOR, SOD1

Column: 41467_2024_48953_MOESM6_ESM.xlsx-Table_S3-3-Unnamed_225
Genes (6): HMGB1, OTX1, SOD1, SOD2, SRC, VCAN

Column: 41467_2024_48953_MOESM6_ESM.xlsx-Table_S3-3-Unnamed_226
Genes (6): BMP4, CASP3, FHIT, FLT1, POMC, SOD2

Column: 41467_2024_48953_MOESM6_ESM.xlsx-Table_S3-3-Unnamed_227
Genes (6): BMP2, CAT, DPP4, POMC, TRPC1, TYRP1

Column: 41467_2024_48953_MOESM6_ESM.xlsx-Table_S3-3-Unnamed_228
Genes (6): BDKRB2, CAT, CTRB1, FCGR3A, IL6, ITGB3

Column: 41467_2024_48953_MOESM6_ESM.xlsx-Table_S3-3-Unnamed_229
Genes (5): CRH, GPER1, PTEN, SCN3A, TXNIP

Column: 41467_2024_48953_MOESM6_ESM.xlsx-Table_S3-3-Unnamed_230
Genes (5): AMH, ANG, INS, TAC1, VDAC2

Column: 41467_2024_48953_MOESM6_ESM.xlsx-Table_S3-3-Unnamed_231
Genes (5): CDK4, GRM1, MAGI2, PDE5A, WNT4

Column: 41467_2024_48953_MOESM6_ESM.xlsx-Table_S3-3-Unnamed_232
Genes (6): EDNRB, IFNG, NTRK2, PTGIS, PTX3, SRC

Column: 41467_2024_48953_MOESM6_ESM.xlsx-Table_S3-3-Unnamed_233
Genes (6): FLT1, GAPDH, KCNH3, MAPK8, NF2, RRM2

Column: 41467_2024_48953_MOESM6_ESM.xlsx-Table_S3-3-Unnamed_234
Genes (6): BCL2, GNA11, ITGB2, LGI1, NOS3, NPY2R

Column: 41467_2024_48953_MOESM6_ESM.xlsx-Table_S3-3-Unnamed_235
Genes (6): CDK1, CRP, ECE1, NOS1, RALGAPA1, VWF

Column: 41467_2024_48953_MOESM6_ESM.xlsx-Table_S3-3-Unnamed_236
Genes (6): HMGCR, LGI4, MAPK1, NF1, NGF, PTEN

Column: 41467_2024_48953_MOESM6_ESM.xlsx-Table_S3-3-Unnamed_237
Genes (6): ATRX, HMGCR, HSPD1, IGF2BP3, MTOR, NES

Column: 41467_2024_48953_MOESM6_ESM.xlsx-Table_S3-3-Unnamed_238
Genes (6): CHI3L1, DCN, HSPD1, NOS2, PLAUR, SLC4A4

Column: 41467_2024_48953_MOESM6_ESM.xlsx-Table_S3-3-Unnamed_241
Genes (5): CRH, NR3C1, PIK3CG, RTN4, TSN

Column: 41467_2024_48953_MOESM6_ESM.xlsx-Table_S3-3-Unnamed_242
Genes (5): ABCB1, EDNRA, GABRG2, MET, SLC4A5

Column: 41467_2024_48953_MOESM6_ESM.xlsx-Table_S3-3-Unnamed_244
Genes (5): EDNRA, GAP43, MAPK8, UBA52, YWHAB

Column: 41467_2024_48953_MOESM6_ESM.xlsx-Table_S3-3-Unnamed_245
Genes (5): ARRB1, CEBPA, DIABLO, EDNRB, GLRB

Column: 41467_2024_48953_MOESM6_ESM.xlsx-Table_S3-3-Unnamed_247
Genes (5): ALDH2, CRH, FLT1, ILK, TNNI3

Column: 41467_2024_48953_MOESM6_ESM.xlsx-Table_S3-3-Unnamed_248
Genes (5): CNR1, HCN1, HMGB1, NOS1, PTEN

Column: 41467_2024_48953_MOESM6_ESM.xlsx-Table_S3-3-Unnamed_249
Genes (5): CCL2, HLF, HSPB1, MAPK3, THBS1

Column: 41467_2024_48953_MOESM6_ESM.xlsx-Table_S3-3-Unnamed_250
Genes (5): KNG1, MAPK1, MAPK8, PTK2B, SRC

Column: 41467_2024_48953_MOESM6_ESM.xlsx-Table_S3-3-Unnamed_251
Genes (5): NOS2, POLR2G, PTBP1, THRB, TNNI3

Column: 41467_2024_48953_MOESM6_ESM.xlsx-Table_S3-3-Unnamed_252
Genes (5): CASP8, CCL2, MAPK7, NOS1, NPY2R

Column: 41467_2024_48953_MOESM6_ESM.xlsx-Table_S3-4-Unnamed_1
Genes (183): AADAT, AASS, ABCA2, ABCC4, ABCG8, ACSL3, ACTN4, ACVR1, ADIPOQ, ADRM1, AICDA, AK1, AOC2, APAF1, ARSA, ATG9A, ATP6V1E1, ATP6V1G1, B3GALNT1, B4GALT3, BAD, BCKDHB, BPNT2, BRAF, CA13, CAD, CADM3, CAV1, CBR1, CD164, CDC25A, CDON, CENPX, CHIA, CHRNB2, COQ5, CPSF6, CPT1B, CREBBP, CRLS1, CSGALNACT2, CTSA, CTSB, CUBN, CYP2A6, CYP3A7-CYP3A51P, CYP51A1, DARS1, DCLRE1C, DICER1, DUSP6, DUT, DYNC2H1, EGF, EGR1, ELOVL1, ENDOG, ENPP1, ENTPD1, F11, FAHD1, FBXW11, FDPS, FUCA1, G6PC1, GABRA3, GABRQ, GALNT8, GAMT, GBP7, GGT6, GK, GLS2, GLUD1, GPLD1, GPX1, GSN, GSTM5, GTF2H2C_2, GUCY1A2, H4C13, HES7, HGSNAT, HKDC1, HLA-DRB5, HMGCL, HMGCS2, HOMER2, HSD3B1, HSD3B7, HSPA1L, HSPA6, HSPA9, HTR5A, IDH1, IL10, IL1R1, IL4I1, IL4R, INSR, IPMK, ITGA1, JUN, KCNJ10, KCNJ11, KCNJ13, KCNJ5, KL, KLRC3, LAMB4, LMO2, LUM, LYN, MAOB, MAP2K2, MAP3K1, MAP3K3, MAPK13, MBD4, MDH2, MED1, MIOX, MTFMT, MX1, NFS1, NMNAT3, NPY1R, OR11G2, PANK3, PCNA, PCYT1A, PDGFRB, PDHA2, PEX19, PHOSPHO2, PKLR, PLA2G12A, POLR2J2, PPIL1, PPP2R1A, PRKCG, PRLR, PTCH2, PTPN1, PTPRN2, RCVRN, RFC4, RHOA, RNF43, RPS6, RUNX2, SDHD, SDS, SEC24A, SEMA4A, SLC12A2, SND1, SRD5A3, SRP19, SSB, STARD3, STX8, TBP, TGFB1, TICAM1, TICAM2, TIGAR, TKTL2, TOP3A, TPM4, TRHR, TXNRD3, UBE2H, UBE2I, UGT2B11, UNC13C, USP25, USP8, VCAM1, VDR, WNT5A, ZBP1, ZNF285

Column: 41467_2024_48953_MOESM6_ESM.xlsx-Table_S3-4-Unnamed_2
Genes (209): ABCC4, ABCG8, ABHD14A-ACY1, ACOT8, ACSL1, ACSL3, ACTN1, ACTN4, ACVR1, AGK, AICDA, AOC1, AOC2, AOC3, AP1S1, APAF1, ARSB, ATG14, ATP1A4, ATP1B4, ATP6V0C, ATP6V1E1, B3GALNT2, BAD, BCKDHA, BDNF, BET1L, BORCS8-MEF2B, BUB1B-PAK6, CA12, CADM1, CD74, CDC25B, CEL, CERS4, CHRNB2, CHRNB4, CKM, COL24A1, CPT1A, CSNK1A1, CXCL10, CYBRD1, CYP24A1, CYP2C9, DDC, DEFA5, DHFR2, DOLPP1, DPM2, DUT, EDN1, EGF, EIF1AY, ELOVL2, ENPEP, ENTPD2, ENTPD3, ENTPD4, EPHA6, F10, FBXW7, FEN1, FFAR1, FRS2, G6PC1, GABRA3, GABRP, GALNT7, GAMT, GCH1, GFPT1, GGT5, GLUD2, GLYCTK, GOT2, GPX1, GPX3, GPX4, GRIN2D, GSTM4, GTF2H2C_2, GUCY1A1, GUCY1A2, GZMB, HK1, HLA-DRB5, HMGCLL1, HMGCS1, HOMER3, HS3ST1, HSD3B1, HSD3B2, HSPA1L, IGH, IL10, IL11, IL13, IL1R1, IL1R2, IL4R, INSR, ISY1-RAB43, ITGA1, ITGA5, JUN, JUP, KCNJ15, KRT9, KYAT1, LAMB3, LYN, MANBA, MAP2K2, MAP3K1, MAP3K4, MAPK13, MAPK14, MDH2, MGAM, MOCS3, MVK, MX1, MYLIP, NAT2, NSF, NT5C3B, OCRL, OLAH, OR2L8, PANK4, PARP4, PCGF5, PCYT1B, PDE6G, PDGFRA, PDGFRB, PDHA2, PDX1, PDXK, PIK3CB, PISD, PLA2G12A, PLA2G2E, PLCL1, PML, PNPT1, POGLUT1, POLR2J3, POLR3GL, PPP2R1A, PPP4R3B, PRKCG, PSENEN, PSMB9, PTPN2, RAB2A, RALBP1, RFC4, RFC5, RFK, RHOA, RMI1, RPS6, RYK, SDHB, SDHD, SEC24C, SETD1A, SHISA5, SLC12A2, SLC16A2, SLC33A1, SLC46A1, SPHK2, SRD5A3, SRP9, STING1, TAAR9, TAS2R50, TCF7L2, TGFB2, TGFB3, TICAM1, TICAM2, TKTL1, TPI1, TPK1, TPM3, TPTEP2-CSNK1E, TRPV3, TSC2, TST, TUBB, UBE2I, UCKL1, UGT2A1, UGT2B10, UGT2B11, UNC13A, UPF2, USP8, UVRAG, VKORC1L1, WARS1, WNT5A, WNT5B, XRCC3, ZNF284

Column: 41467_2024_48953_MOESM6_ESM.xlsx-Table_S3-4-Unnamed_3
Genes (216): ABCC2, ABCC8, ABCG8, ACAD8, ACP5, ACSL1, ACSL3, ACSL6, ACTN1, ACTN4, AGT, AK2, AKR1D1, ALDH1L2, ALDH6A1, ALG14, AMT, AMY1A, AOC1, AOC2, AOC3, AP1B1, AP1S1, APAF1, ATP1A3, ATP1B3, ATP1B4, ATP6V0D1, ATP6V1E1, ATP6V1G2, AXIN2, B4GALT1, BAD, BRAF, CACNA2D2, CCL25, CD72, CD74, CDC20, CERS5, COX7B2, CPA3, CPSF4, CSGALNACT1, CTU2, CXCL11, CYP1A2, CYP2C8, CYP3A7-CYP3A51P, CYP4A11, DAPK2, DEFA6, DIS3, DYNLL1, EDN1, EDN2, EGF, EIF1AX, ELOVL5, EML4, ENTPD3, ENTPD8, ETNPPL, F12, FBXW11, FSHB, G6PD, GAA, GAB2, GABRA2, GAD2, GALNT6, GBA1, GCG, GCK, GGH, GGT7, GLS2, GLUD1, GLYCTK, GNB1, GOT1, GOT2, GPX2, GPX3, GRIN2C, GRIN2D, GSTM3, GSTM4, GTF2A1L, GUCY1A1, GUCY1A2, GZMB, H4C13, HARS2, HBA1, HK3, HLA-C, HLA-DRA, HMGCS2, HNRNPK, HOMER1, HSP90AA1, HSPA1A, HSPA1L, HSPA5, IDUA, IGH, IL13, IL1R1, IL1R2, IL2, IL4R, ITGA4, JAG1, JUN, KCNJ11, KCNJ16, KYAT1, LAMB4, LIMK1, LSS, MAOA, MAP3K1, MAPK10, MAPK11, MAPK13, MAPK14, MDH2, MECR, MED4, MITF, NOS3, NPFF, NQO1, NR1D1, NT5C1A, NTRK1, NUS1, OR1J4, PANK1, PARP2, PAX4, PCGF6, PCYT2, PDGFRA, PDHA1, PDHA2, PDPK1, PDYN, PHYH, PIGC, PIK3CA, PLA2G12B, PLA2G2E, PLCD1, PLCH1, PMM2, POLR3GL, PPA1, PPP1CA, PPP2R1A, PRKAB1, PRNP, PSAT1, PSMA6, RBX1, RFC2, RFC5, RFXANK, RHOA, RHOG, RIPK3, RMI2, RUFY1, SDHB, SEC11A, SEC24B, SEMA4B, SETDB2, SH3GLB1, SIRT1, SLC31A1, SLC52A3, SLC5A7, SMOX, SPHK1, SQOR, ST8SIA1, TGFB2, TGFB3, TICAM1, TMEM86B, TOP3B, TPI1, TRPV4, TRPV5, TSC1, TSC2, TUBA4A, TUBB2A, TXNRD2, TYROBP, UGT2A1, UGT2B10, UNC13B, UPB1, UPF1, UQCRC2, VAMP7, VCAM1, VDR, WNT5A, WNT5B, XRCC5, ZBTB17

Column: 41467_2024_48953_MOESM6_ESM.xlsx-Table_S3-4-Unnamed_4
Genes (221): ABCC3, ABCC5, ACE, ACSL1, ACSL3, ACSL5, ACTN1, ACYP1, ADSL, AGL, AK4, AKR1A1, ALDH1L1, ALYREF, AMY1B, AOC3, AOX1, AP1B1, AP2B1, APC, APOA2, ATG9B, ATP1B3, ATP1B4, ATP6V0E1, ATP6V1E1, AVPR2, AXIN1, AXIN2, BAD, BAX, BDH2, BHLHA15, BMP6, BORCS8-MEF2B, BRAF, BST1, CACNA2D1, CACNA2D2, CALM2, CBLIF, CCK, CCL21, CDK6, CDKN2A, CERS6, CHPT1, CHRM3, CKMT1B, COQ3, COX7B2, CPSF7, CS, CSNK1E, CTNNBIP1, CTU1, CXCL12, CYP26A1, CYP2C9, DEFA3, DGLUCY, EGF, ELOVL5, ELOVL6, EML4, ENPP3, ENTPD2, ENTPD3, ENTPD4, EPHA5, EREG, ERN1, ETHE1, FAS, FBXW11, FKBP5, FKRP, G6PC2, G6PD, GAB1, GABRQ, GAD1, GAD2, GALNT5, GLUD2, GLYCTK, GOT1, GOT2, GRIN1, GRIN2C, GRIN2D, GRIN3A, GSR, GSTM2, GSTM3, GUCY1A2, HDC, HEXA, HK2, HLA-C, HLA-DQB1, HMGCS2, HS3ST3B1, HSD17B4, HSD17B7, HSD3B2, HSPA1L, HSPA5, HSPA8, IDH3G, IDI1, IGH, IL10, IL15RA, IL18, IL1R2, IL38, IL5, INMT, IPMK, ITGA5, JUN, JUP, KDELR1, KIR3DL1, KLRC3, L1CAM, LAMB3, LIG1, MAP2K1, MAPK10, MAPK11, MAPK12, MAPK13, MAPK14, MARCKS, MARS2, MATK, MITF, MLH1, MMAB, MMP1, MOCOS, MOGS, MX1, MYL5, NAGA, NFATC2, NFATC3, NR5A1, NUP214, OR2L5, OXSM, PABPC5, PANK2, PCCB, PCGF3, PDE3B, PDHA1, PDYN, PHOSPHO1, PIGF, PLA2G12B, PLA2G2F, PLCD4, PMM1, POLR3A, PPIA, PPIL2, PPP1CA, PPP1CB, PPP2R1A, PRKAB1, PRKAB2, PRKCB, PRKCD, PSMA7, PTCRA, PTPN11, RAF1, RARS2, REV1, RFC2, RPA2, RPS6, RSAD2, RUNX1, RUNX3, SAG, SDHB, SDHC, SERPIND1, SETDB1, SMURF2, SPHK2, SRD5A2, ST6GAL2, STING1, TAAR8, TAF15, TAP2, TAT, TBPL1, TCF7L1, TEK, TGFB2, TGFB3, TPM2, TRPV1, TRPV4, TSC2, TUBA4A, UGT2A1, VAMP8, VCAM1, WNT5B, XDH, XRCC6, ZBTB16, ZBTB17, ZFYVE16

Column: 41467_2024_48953_MOESM6_ESM.xlsx-Table_S3-4-Unnamed_5
Genes (243): ABCA1, ABCA3, ABCC8, ACE, ACSL1, ACSL4, ACSL6, ACTN1, ACTN3, ADPRM, AGT, AGTR1, AK5, AKR1A1, AKR1C3, AKR1C4, ALDH5A1, ALG13, ALYREF, AMY1B, AMY1C, APC, APLN, APP, ARF1, ARG1, ATF2, ATG12, ATG9B, ATP1A2, ATP1B2, ATP1B3, ATP1B4, ATP6AP2, ATP6V1G3, B3GALT5, B3GAT3, B4GALT2, BAD, BAX, BBOX1, BRAF, CA2, CACNA2D1, CACNA2D4, CALM2, CALM3, CAV3, CCL20, CD2, CD28, CD4, CDC20, CDC25A, CDC25C, CDK6, CDX2, CEPT1, CFLAR, CHRM4, CKMT1A, CLEC4D, CNOT10, COL1A2, COQ2, COX7B2, CPSF2, CTNS, CWC15, CXCL10, CXCL13, CYP2C8, CYP2C9, CYP4A11, DEFA3, DEFA4, DHCR24, DIO1, DNM1, DPYS, DYNLL2, ECH1, ELOVL3, ELOVL6, ENTPD5, EPHA2, EPHA8, ESX1, FAS, FBXO2, FLAD1, FOXP3, FRS2, FSHR, FUCA2, GAB2, GABBR2, GABRP, GAD1, GADD45B, GALNT4, GANC, GCG, GCK, GFPT2, GLS, GLYCTK, GOT1, GPX2, GPX3, GPX5, GRHPR, GRIN1, GRIN2C, GRIN2D, GSTM1, GSTM2, GUCY1A1, HBA1, HEXB, HGD, HMGCS1, HSD3B1, HSPA1A, HSPA2, HSPA6, HUS1, IDI2, IGH, IL10, IL18, IL1R1, IL4, IMP3, IRAK4, ITGA3, ITGA4, ITPK1, JAG2, JUN, KCNJ6, KIR3DL2, KLKB1, KLRD1, KMO, KYAT1, LIG1, LIMK2, LMO7, LPIN1, MAOB, MAP3K2, MAPK10, MAPK11, MAPK12, MAPK13, MAPK14, MGLL, MITF, MMP1, MPST, MYBPC3, MYL7, NAT1, NCOA4, NFATC2, NFATC3, NPC1, NRG1, NT5C3A, OR2L3, OXCT1, PAH, PALB2, PARP3, PAX6, PDGFRA, PDHA1, PIGB, PKLR, PLA2G2F, PLA2G4E, PNPO, POLR3B, PPP1CA, PPP1CB, PPP2R1A, PRG2, PRKAB1, PRKAB2, PRKCB, PRNP, PSMC6, PTCH1, PTCH2, RELA, RFC2, RFC3, RPS8, RUNX1, SDHA, SHMT2, SLC10A1, SLC23A1, SORD, SP1, SPHK2, SRD5A2, SRPRA, SST, SUCLA2, TAAR5, TAF13, TALDO1, TAP1, TBPL2, TEC, TFEB, TGFB2, TGFB3, TICAM1, TIGAR, TJAP1, TMPRSS13, TP53I3, TRPV2, TSC1, TSC2, TST, TUBA8, TXNRD1, TYROBP, UBE2I, UGT2B15, UROC1, VAMP1, VAV1, VCAM1, WNT5A, WNT5B, XRCC2, XRCC4, ZNF283

Column: 41467_2024_48953_MOESM6_ESM.xlsx-Table_S3-4-Unnamed_6
Genes (237): ABCC2, ACOT12, ACP1, ACSL1, ACSL5, ACSL6, ACTN4, ADCY1, ADCY5, AGT, ALDH3A2, ALG12, AMT, AMY1C, APC, APOA4, ARG2, ATG10, ATG13, ATP1B1, ATP1B2, ATP1B3, ATP1B4, ATP6V0E2, ATP6V1E1, AXIN1, B3GALT4, BAD, BAIAP2, BAX, BDH1, BDH2, BPNT1, BRAF, CA1, CACNA2D2, CACNA2D3, CACNA2D4, CALM2, CALM3, CAT, CAV2, CD209, CD4, CD5, CDC16, CDC25B, CHRNA4, CNOT6, COL1A1, CRNKL1, CXCL10, CYCS, CYP11B1, CYP1A1, CYP27C1, CYP4A11, CYP7B1, DAPK1, DEFA1, DEFA4, DHFR, DIO2, DNM2, DNMT3A, DNTT, DTX3L, EDN3, ELMO1, ELOVL3, ENTPD4, ENTPD6, EPO, FAS, FKBP4, FRS2, G6PC2, GABBR2, GABRA1, GAD2, GADL1, GALNS, GALNT3, GCK, GLA, GLCE, GNAO1, GNS, GOT1, GPD1, GRIN1, GRIN2C, GSTA5, GSTM1, GSTM2, GUCY1A1, H3-4, HEXB, HLA-A, HLA-C, HLA-DRB5, HNF1B, HNMT, HSD3B2, HSPA5, ICMT, IDH2, IGF1, IGH, IL18, IL23A, INMT, IRF1, ITGA2, ITGA3, ITGA4, ITGA5, JUN, KDELR2, KLK2, LEF1, LIG1, MAP2K1, MAPK10, MAPK11, MAPK12, MAPK13, MAPK14, MCCC1, MITF, MMP2, MMP3, MOGS, MRPS18B, MSMO1, MTNR1B, MYL2, MYL5, MYL6, NCBP2, NFATC1, NFATC2, NMNAT2, NPR1, NRG2, NTPCR, OCRL, OR1J2, PARP1, PCCA, PDHA1, PDXP, PFKM, PGAM1, PGD, PHYKPL, PIGA, PIK3CB, PINK1, PKLR, PLA2G2C, PLA2G2F, PLA2G4E, POLR3C, POMT1, PPP1CA, PPP1CB, PPP2R1A, PPP4R3A, PRKAB1, PRKAB2, PRKCB, PRLR, PSMA4, PTGES2, PTPN11, PYCR1, RAB11A, RAD51C, RAF1, RENBP, RFC1, RFC3, RNASE3, RPA3, RPL22, RRM2B, RUNX1, RYK, SARS2, SCD5, SDHC, SELENOI, SERPINA1, SLC10A2, SLC11A2, SLC12A2, SLC12A5, SLC5A7, SMURF1, SMURF2, SOD1, SPHK1, SRP68, SSTR2, ST6GAL1, TAAR6, TAF11, TEK, TG, TGFB2, TICAM1, TICAM2, TNFRSF1A, TP53, TPTEP2-CSNK1E, TRPV4, TSC1, TUBA4A, TUBB2B, UBE2C, UGT1A1, UGT2A1, ULBP1, UPB1, UPF3B, URM1, USP7, VAMP2, VAV2, VEGFA, VKORC1, VPS25, WNT5A, WNT5B, ZAP70, ZNF282

Column: 41467_2024_48953_MOESM6_ESM.xlsx-Table_S3-4-Unnamed_7
Genes (238): ABCA1, ABHD5, ACADSB, ACOT2, ACP2, ACSL4, ACYP2, ADCY3, ADO, AGT, AGTR1, AK7, AKR1B10, ALDH3A2, ALDH7A1, ALG11, AMFR, APC, APOA2, ARAF, ATF6B, ATP1B1, ATP1B2, ATP1B3, ATP1B4, ATP6V1E1, B3GAT2, BAD, BAX, BDH1, BRAF, C1GALT1, CA4, CACNA2D3, CALM1, CALM2, CALM3, CAV1, CCK, CD4, CD6, CDC25A, CDC25C, CDK4, CDK6, CHERP, CHRM1, CHRM3, CLEC4E, CNDP1, CNGB1, COL1A1, COL1A2, CPSF1, CXCL10, CXCL11, CYP2C8, CYP46A1, CYP7B1, DEFA1, DERA, DGAT2, DHDH, DIO3, DNM3, DNMT3B, EEF1A2, EIF2AK3, ELOVL4, ENTPD5, ENTPD8, EPHA2, EPHA7, FAS, FBXW11, FN1, FSHB, GAA, GAB1, GAB2, GABBR1, GABBR2, GABRP, GAD1, GALK1, GBGT1, GCK, GGCX, GLA, GLS, GOT1, GPD2, GPX2, GPX7, GRIN1, GRIN2C, GRIN3A, GRIN3B, GSS, GSTA4, GUCY1A1, H4C1, HADHA, HBA2, HEXD, HLA-A, HLA-B, HMGCS1, HMGCS2, HOMER2, HPSE2, HS3ST5, HSPA1A, HSPA1L, IGH, IL13, IL15, IL1A, IL3, IMP4, IRAK4, ITGA2, ITGA3, ITGA4, ITPKC, KARS1, KLK1, KRT18, LAMB4, LIG4, LPAR6, MAFA, MAOA, MAPK10, MAPK11, MAPK12, MAPK13, MAPK14, MASP1, MCCC2, MIF, MMP2, MOS, MPST, MRAP, MTNR1A, MTR, MYBPC3, MYH6, MYL2, MYL3, MYL5, NCF1, NFATC1, NFKBIB, NMNAT1, NPC2, NUP210, OR1J1, OSM, PAPSS1, PCCB, PEX1, PFKL, PGAM2, PI4K2B, PIGL, PIK3CA, PIK3CB, PLA2G2C, PLA2G4F, PLB1, PNLDC1, POLR1A, POMT1, PPCS, PPP1CA, PPP1CB, PRKAB1, PRKAB2, PRKCA, PRKCE, PSMA5, PTPN11, PTPRC, PYCR2, QDPR, RAB11B, RAF1, RAPGEF3, RB1, RBX1, RFC1, RFC3, RPA1, RPA2, RRAGB, SCRIB, SDHA, SDHD, SERPINE1, SETD1B, SGPP2, SHMT1, SIRT6, SLC25A31, SLC32A1, SMARCA2, SMURF1, SNW1, SPINT1, SRP14, TAF12, TBPL1, TGFBR1, TICAM1, TM7SF2, TNFSF4, TP53, TPM3, TPTEP2-CSNK1E, TRPV2, TSC2, TUBA8, TUBB, TYK2, UBE2T, UGT2A1, UGT2B17, ULBP3, UQCRC1, UQCRQ, VAMP5, VPS29, WNT5B, WNT9A, XRCC1, ZNF160

Column: 41467_2024_48953_MOESM6_ESM.xlsx-Table_S3-4-Unnamed_8
Genes (245): ABCC3, ACADSB, ACSL5, ACSL6, ACTN2, ADCY1, ADCY9, AGT, AGTR1, AK8, AKR7A2, ALDH3A2, ALDH6A1, ALDH7A1, ALG10, ALOX12B, AMT, APC, ARHGEF2, ARMC5, ASH1L, ATP1A1, ATP1B1, ATP1B2, ATP1B3, ATP1B4, ATP4B, AXIN2, BAX, BLVRB, BMP8B, BRAF, CALM1, CALM2, CALM3, CAMK4, CAT, CD68, CD7, CDC20, CDK4, CHMP4C, CHRM2, CNDP2, CNOT7, CNTN2, COL1A2, CPS1, CPSF4, CREB3, CYP11B2, CYP1A2, CYP7A1, DEGS2, DHDH, DKK1, DYNC1LI1, ECHDC1, ELOVL7, ERN1, FAH, FANCD2, FAS, FBXW8, FN1, FZD10, G6PC2, G6PC3, G6PD, GABRA1, GABRA6, GABRP, GADD45A, GALK1, GALNT2, GBA2, GCK, GGT1, GLB1, GPD1L, GPT2, GPX5, GPX6, GRHPR, GRIN1, GRIN2D, GRIN3A, GRIN3B, GSS, GSTA3, GTF2H1, H4C2, HADHA, HBA2, HKDC1, HLA-B, HLA-DRA, HLA-G, HMGCS1, HOGA1, HOMER3, HS3ST2, HTR1F, HTR5A, IGH, IL1A, IL1B, IL23A, IL5, IRAK4, ITGA4, ITGA5, ITPR2, KAT2B, KLRC4, KRT10, KYAT1, LAMB2, LAMB3, LCK, LEF1, LEP, LIFR, LIG3, LILRB3, LIPA, LPAR6, LPIN2, LRP6, MAP2K1, MAPK10, MAPK11, MAPK12, MAPK13, MAPK14, MAPK8IP3, MAPKAPK2, MCAT, MITF, MME, MMP1, MOCS2, MOS, MRAS, MUC5AC, MYH7, MYL4, MYL7, MYL9, NDUFB11, NFATC1, NFKBIA, NFKBIB, NME3, NRG3, NT5C1B, OR4P4, ORAI1, OXA1L, OXCT2, PALB2, PAPSS1, PARS2, PDCD1, PDE6H, PDHB, PDX1, PER3, PEX10, PF4, PFN2, PIGK, PIK3CA, PIK3CB, PLA2G2C, PLA2G2D, PLA2G4F, PLCD3, PLXNC1, PML, POLR3D, POMT2, PPA2, PPCDC, PPP1CB, PPP2R1A, PRKAB1, PRKAB2, PRKCA, PRKDC, PTCH1, PTPN6, PYCR3, RAF1, RALB, RBKS, RFC1, RPA2, RPA3, RPL21, RRAGA, RUNX3, SCD, SCT, SDHB, SEC22B, SEM1, SERPINE1, SGPP1, SGSH, SIK2, SIRT3, SLC25A31, SLC51A, SLC5A6, SLC9A3, SMARCA2, SMARCA4, SOAT2, SPATA13, ST20-MTHFS, STX1B, SUOX, TAT, TBPL2, TFAM, TGFBR1, TGFBR2, TH, TICAM1, TLR2, TP53, TPM4, TSC1, TSC2, TUBB2A, UPF3A, UROS, VCAM1, VIM, VPS28, WBP11, WNT9B, YOD1, ZNF705D

Column: 41467_2024_48953_MOESM6_ESM.xlsx-Table_S3-4-Unnamed_9
Genes (243): ABCC8, ACACB, ACAT1, ACER3, ACSF3, ACSL4, ACSL6, ACTB, ACY1, ADCY1, ADCY5, AFDN, AGTR1, ALDH6A1, ALDOC, ALPP, ANGPT1, APC, APLNR, APOA1, APOA5, AQP7, ARAF, ASS1, ATF2, ATG14, ATP1B1, ATP1B2, ATP1B3, ATP4A, ATP6V0D1, AXIN1, B3GAT1, B3GNT5, BAAT, BAX, BHMT2, BTD, C3AR1, CA5B, CACNA2D1, CALM1, CALM2, CALM3, CCNG2, CD4, CD86, CD9, CDC25C, CHIT1, CHRNA3, CLEC4M, CLK1, CMA1, CNOT8, COL1A1, COL1A2, CP, CPEB2, CSAD, CSNK1E, CXCL12, CYBB, CYP11B1, CYP2C9, CYP3A43, CYP8B1, DAPK3, DCXR, DEGS1, DGKH, DKK2, DPM1, DYNC1LI1, DYNC1LI2, EGFR, ENTPD6, EREG, ERN1, ESR1, FAS, FCGR2A, FN1, FTCD, G6PC2, G6PC3, GABBR1, GABRA1, GABRA5, GALNT1, GANC, GAPDHS, GCK, GFPT2, GGPS1, GLS2, GNG2, GOT2, GP5, GPX8, GRIN3A, GRIN3B, GSTA2, GUCY2D, GXYLT2, H3-4, H4C1, H4C3, HADHA, HADHB, HLA-DQB1, HLA-E, HLA-G, HPD, HSPA1B, HSPA8, IFNE, IL18, IL1R2, IL23A, IL31RA, IL4, IL6, ISL1, ITGA4, ITPR3, KIF7, L2HGDH, LAMB1, LEP, LPIN3, MAPK10, MAPK11, MAPK12, MAPK13, MAPK14, MAPK8IP1, MAPKAPK2, MIF, MMP9, MTHFR, MTOR, MYL9, NCOA4, NCOR2, NEU3, NFKBIA, NME4, NR5A2, NT5C1B-RDH14, OR2L2, ORAI1, PABPC5, PAPSS2, PCCA, PDCD1, PDE3B, PER2, PFKM, PHF5A, PIGN, PIK3CA, PIK3CB, PKM, PLA2G2A, PLA2G2D, PML, POLR1B, PPP1CA, PPP1R3D, PPP2R1A, PRKAB2, PRODH2, PRSS2, PSMC4, PSMC6, PTPN6, RAD50, RAF1, RARB, RB1, RBX1, RDH5, RIN1, RPA1, RPA2, RPA3, RPS9, RRAGD, SCRIB, SDHA, SDHC, SEC61A2, SELE, SEMA4F, SEPSECS, SLC4A4, SLC9A4, SLX1B, SMUG1, SP1, SPAM1, SQLE, SRRM1, STIM1, STX1A, SUCLG2, TAAR1, TAF10, TAS2R10, TEC, TEK, TF, TGFBR1, TGFBR2, TH, THTPA, TICAM2, TLN2, TLR2, TLR5, TMLHE, TNFRSF1B, TNFSF13, TP53, TPM3, TPTEP2-CSNK1E, TSC1, TSC2, TUBA4A, TYR, UBE2F, UGDH, ULBP2, ULK1, UPB1, UQCRC2, UQCRQ, UST, VAMP3, VAV1, VAV3, ZNF705A
